Paper: PMC10651888
Source: Rummagene, which extracts columns of genes from supplementary tables. Genes are given as human symbols even where the study used another organism, and not in the table's order.

Column: 41467_2023_43194_MOESM5_ESM.xlsx-C-enriched_mRNAs_in_U-2OS-geneID
Caption: biotinylation signal is highly co-localized with both miniSOG and the SG marker, G3BP2 (Fig. **2A**)  Supplementary Data 2
Genes (1125): AAMP AASDHPPT ABCB10 ABCC4 ABCD3 ABCE1 ABHD10 ABHD17B ABHD17C ACAA2 ACLY ACOX1 ACSL3 ACTR3 ACTR8 ADAM10 ADAM9 ADAR ADD3 ADGRA3 ADGRL2 ADIPOR2 ADNP ADNP2 AFG3L2 AGPAT5 AHNAK AHNAK2 AIFM1 AK3 AK4 AKAP12 AKIRIN1 AKT3 ALDH1B1 ALDH3A2 ALYREF AMOTL1 ANAPC1 ANKRD13C ANKRD27 ANLN ANP32E ANXA6 ANXA7 APAF1 API5 APLP2 APPBP2 APPL1 ARF6 ARFIP1 ARHGAP12 ARHGAP29 ARID4B ARL1 ARL4C ARL6IP1 ARL6IP5 ARMCX2 ARPC5 ARPP19 ARSI ASCC3 ASPH ATAD2 ATF1 ATL2 ATMIN ATP1B1 ATP2A2 ATP2C1 ATP6AP2 ATP6V1A ATP6V1B2 ATP6V1H ATXN7L3B B3GLCT B3GNT2 BACH1 BAG2 BAG4 BAP1 BARD1 BCAR3 BCL2L1 BCOR BICD2 BIRC5 BLMH BLOC1S6 BMS1 BNIP2 BPNT2 BRD7 BRD8 BRI3BP BTBD1 BTBD3 BTG3 BUB1B BZW1 C14orf132 C1GALT1 C1QBP C1orf198 C1orf216 C1orf52 C2orf69 C4orf46 C5orf15 C6orf89 C8orf33 C9orf40 CAAP1 CABP7 CADM1 CALM1 CALM2 CALU CAND1 CANX CAP1 CAPN2 CAPRIN1 CAPZA1 CAPZA2 CASP3 CASP7 CAV2 CAVIN1 CAVIN2 CBFB CBX1 CBX2 CBX6 CCDC117 CCDC47 CCDC77 CCN1 CCN2 CCN3 CCNA2 CCNB1 CCND1 CCNE1 CCNG2 CCSAP CCT2 CCT3 CCT4 CCT5 CCT6A CD2BP2 CD63 CD9 CDC42SE2 CDC50A CDC5L CDC7 CDCA2 CDCA4 CDH2 CDK6 CDKN1B CDKN2C CDR2 CEBPZ CEMIP2 CENPB CENPF CENPQ CEP55 CERK CERT1 CHD3 CHD4 CHD8 CHMP7 CHSY1 CHUK CIAO2A CKAP2 CKAP2L CKAP4 CKAP5 CLCC1 CLNS1A CLSPN CLSTN1 CLTC CMAS CMPK1 CMTM6 CNEP1R1 CNN3 CNOT8 COL5A2 COMMD2 COPB1 COPB2 COPS4 CORO1C CPNE3 CPOX CPSF2 CRIM1 CRISPLD1 CRNKL1 CRYZ CSTF2 CSTF2T CSTF3 CTBP2 CTCF CTDSPL CTDSPL2 CTNNA1 CTNNB1 CTR9 CTSL CTSZ CUL2 CUL3 CUL4A CXADR CXCL14 CXXC5 CYTH3 DACT1 DBF4 DBR1 DCAF1 DCBLD1 DCBLD2 DCK DCLRE1B DCP2 DCPH1 DCTN1 DDB1 DDHD2 DDX1 DDX10 DDX18 DDX20 DDX23 DDX3X DDX46 DDX54 DDX6 DEK DEPDC1 DEPDC1B DHX15 DHX8 DHX9 DIAPH1 DIAPH3 DIDO1 DIPK1A DIS3 DIXDC1 DLAT DLGAP5 DNAAF2 DNAJA1 DNAJC3 DNAJC5 DNAJC9 DNMT1 DNTTIP2 DPY19L1 DPYSL3 DR1 DRD1 DSCC1 DSE DUSP3 DYNC1I2 DYNLL2 DYRK2 E2F6 E2F7 EBNA1BP2 ECT2 EEIG2 EFHD2 EGLN1 EID1 EIF1AX EIF2AK3 EIF2AK4 EIF2S1 EIF3A EIF3B EIF4E EIF4G1 EIF5B ELF1 ELK3 ELMO2 ELMOD2 ELOA ELP1 EMC2 EMP1 ENC1 ENSA ENTPD7 EPB41L2 EPDR1 EPHA2 ERBIN ERCC6L ERI1 ERLEC1 ERLIN1 ERO1A ESYT1 ETV3 EXOC2 EXOC5 EZR F2R FAM111A FAM111B FAM114A1 FAM120A FAM171A1 FAM217B FAM3C FANCD2 FAR1 FASTKD2 FASTKD5 FAT1 FBXO21 FBXO3 FBXO33 FBXO34 FBXO45 FBXW11 FEM1B FEN1 FGFR2 FH FHL1 FJX1 FKBP14 FKBP5 FNBP1L FSTL1 FUBP1 FUBP3 FZD6 G3BP1 GABPB1 GALNT1 GALNT2 GALNT7 GAPVD1 GAS1 GASK1B GCLC GEMIN5 GFM1 GID8 GINS1 GJA1 GLCE GLO1 GLOD4 GLS GLYR1 GMFB GNA12 GNAI1 GNB4 GNL2 GNL3 GNPTAB GOLIM4 GPBP1 GPD2 GPRASP2 GPRIN1 GPSM2 GRB2 GRSF1 GSPT2 GSR GTF3C1 GTF3C4 GTPBP4 GXYLT1 HAT1 HBS1L HDAC2 HDGF HDGFL3 HEATR1 HECTD1 HENMT1 HIPK1 HIPK3 HJURP HLTF HMGB1 HMGB2 HMGB3 HMGCR HMGCS1 HMGXB4 HNRNPC HNRNPF HNRNPH2 HNRNPK HNRNPM HNRNPU HOXA13 HS2ST1 HS6ST1 HSD17B4 HSDL1 HSP90AA1 HSP90AB1 HSP90B1 HSPA4 HSPA8 HSPD1 HTATSF1 IARS2 IFNGR1 IGSF3 IK IKBIP IL7R ILRUN IMPA1 INCENP INTS2 IPO7 IPO8 IQGAP1 IRF2BPL IRS1 ITGA4 ITGB1 ITPRID2 IWS1 JADE1 JAG1 JAM3 JRKL KANK2 KBTBD2 KCTD10 KCTD2 KCTD20 KCTD3 KCTD9 KDM1A KDM1B KDM3B KDM5A KDM5B KHDRBS1 KIAA0232 KIDINS220 KIF11 KIF20A KIF20B KIF23 KIF2A KIF2C KIF3B KIF4A KIF5B KIFBP KLF10 KLHL2 KLHL5 KLHL9 KPNA1 KPNA3 KPNA6 KPNB1 LACTB LAMB1 LAMC1 LARP4 LAS1L LBH LBR LDHA LEMD3 LEO1 LEPROTL1 LFNG LIFR LIMCH1 LIN28B LIN7C LMAN1 LMNA LMNB1 LMNB2 LONP2 LPIN2 LRP12 LRPPRC LRRFIP1 LSM14A LSM14B LTV1 LUZP1 LYPD6 LYPLA1 LZIC M6PR MACIR MAD2L1 MAGEA1 MAGEA4 MAGEA6 MAGEF1 MAGT1 MAP1A MAP2K1 MAP2K4 MAP3K1 MAP3K4 MAP4K3 MAP7D1 MAPK14 MAPK6 MAPRE1 MASTL MAT2B MATN2 MBNL1 MCAM MCFD2 MCM10 MCM2 MCM3 MCM4 MCM6 MCM8 MCMBP MED17 MED4 MELK MESD METAP1 METAP2 METTL16 MFAP1 MFAP3 MFHAS1 MFN1 MFN2 MGAT5 MICU1 MIER1 MIER3 MIMS1 MINPP1 MIS18A MIS18BP1 MLEC MMD MOB4 MORF4L1 MORF4L2 MPHOSPH10 MPRIP MRE11 MRFAP1 MRFAP1L1 MRGBP MRPL19 MRPS23 MRS2 MRTO4 MSANTD4 MSH2 MSH6 MSL1 MSN MTDH MTF2 MTMR12 MTMR4 MTREX MVP MYH10 MYH9 MYLK MYOF MZT1 N4BP1 NAA15 NAA50 NAB1 NAE1 NAP1L2 NCAPD2 NCAPG NCAPG2 NCBP2 NCOA3 NDC80 NDFIP1 NDN NEDD1 NEK2 NEK4 NEK7 NES NET1 NF2 NFYA NFYB NGDN NIN NIP7 NIPA1 NKRF NLN NMT1 NMT2 NOL11 NOL9 NOLC1 NPEPPS NPM1 NPTN NR2F6 NR3C1 NRAS NRBF2 NSD1 NSUN2 NTN4 NUAK1 NUCKS1 NUCLEOLIN NUDT21 NUP107 NUP155 NUP160 NUP205 NUP50 NUP58 NUP93 NXPE3 OBI1 OSTC OTUD1 OTULIN OTULINL OXCT1 OXSR1 P4HA1 P4HA2 PABPC4L PAFAH1B1 PAFAH1B2 PAIP1 PALLD PALS1 PAM PANK3 PANX1 PAPSS1 PAPSS2 PARD6G PARP1 PBK PBRM1 PCDH7 PCGF6 PCMT1 PCNA PDCD11 PDCD7 PDCL PDE4B PDGFA PDGFRA PDHX PDIA3 PDIA6 PDS5B PDZD8 PEG3 PGAM1 PGK1 PGM2L1 PGRMC1 PHAX PHF13 PHF14 PHF20 PHF5A PHF6 PHTF1 PIK3R4 PIM3 PIP4K2A PJA2 PLAT PLEKHB2 PLK2 PLS3 PMP22 PMPCA PNMA1 PNN PNPLA8 PNPT1 PNRC2 POFUT1 POGK POLD3 POLR2B POLR3B POMK POP1 PPA1 PPAT PPCS PPID PPM1D PPP1CC PPP1R14C PPP1R26 PPP1R8 PPP1R9B PPP2R2C PPP2R5A PPP4R1 PPP4R2 PPP4R3A PPWD1 PRDX3 PRKAR1A PRKAR2A PRKAR2B PRMT6 PRPF4 PRPSAP1 PSMA4 PSMA5 PSMC2 PSMC6 PSMD1 PSMD12 PSMD2 PSMD6 PSPC1 PTGES3 PTGFRN PTP4A2 PTPN11 PTPRJ PUM2 PURA PWWP2A PYGL RAB14 RAB22A RAB23 RAB2A RAB31 RAB7A RABEP1 RACGAP1 RAD1 RAD21 RAD23B RAD51AP1 RAI14 RALBP1 RANBP2 RANBP6 RAP1GDS1 RAP2A RAP2B RARS1 RASSF2 RASSF3 RBBP4 RBM12 RBM12B RBM17 RC3H2 RCC1 RCN2 RDH10 RDH11 RDX RECQL RFC3 RFLNB RHOBTB1 RIC1 RIN2 RIOK2 RLF RNF11 RNF144A RNF145 RNF168 RNF20 RNF34 RNGTT RPA1 RPIA RPRD1A RPS6KC1 RRAS2 RRM1 RRM2 RRP1B RSBN1 RSBN1L RTL6 SACK1D SACM1L SAE1 SAFB SAMHD1 SAR1A SART3 SAV1 SBNO1 SCARB2 SCD SDC2 SDC4 SEC22B SEC23A SEH1L SEPHS1 SEPTIN11 SEPTIN2 SEPTIN8 SERBP1 SET SF3A3 SF3B1 SF3B2 SF3B3 SFMBT1 SFPQ SFRP1 SFXN1 SH3BP4 SH3BP5 SHCBP1 SHQ1 SIN3A SLBP SLC12A2 SLC25A24 SLC25A30 SLC39A1 SLC39A10 SLC4A1AP SLC71A1 SLC71A2 SLC9A6 SLF2 SLK SLTM SMAD3 SMAD5 SMARCA1 SMARCA5 SMARCAD1 SMC1A SMC2 SMC3 SMCHD1 SMG8 SMIM13 SMNDC1 SMS SMURF2 SNIP1 SNRK SNRNP200 SNX12 SNX6 SOCS5 SOCS6 SON SOWAHC SOX4 SOX9 SP3 SPAG5 SPAST SPCS3 SPDL1 SPRED1 SPRING1 SPTAN1 SPTBN1 SPTLC1 SQLE SRBD1 SRP54 SRPRA SRSF1 SSB SSR1 SSX2IP STAG2 STARD13 STARD7 STAT1 STIM2 STK38L STMN1 STRAP STRN3 STT3B STX3 STXBP3 SUCLA2 SUMO3 SUPT16H SUPT6H SUZ12 SWAP70 SYNCRIP SYPL1 SZRD1 TACC1 TAF11 TAF13 TAF1B TAF5 TAF7 TANC1 TARDBP TARS3 TBC1D14 TBC1D2B TBC1D4 TBK1 TCFL5 TCOF1 TCP1 TDG TENM3 TENT4B TFAM TFDP1 TFRC TGFB2 TGFBR1 TGFBR2 TGS1 THAP12 THBS1 THRAP3 THUMPD1 TIAM2 TIFA TIMELESS TIMM21 TIPIN TIPRL TJP2 TLN1 TLNRD1 TM9SF2 TM9SF3 TMED2 TMED7 TMEM165 TMEM38B TMEM64 TMEM65 TMPO TMX1 TNFRSF11B TNPO1 TNS3 TOMM20 TOMM70 TOP1 TOP2A TOP2B TOPBP1 TOPORS TP53BP1 TP53BP2 TPM3 TRIB2 TRIM23 TRIP12 TRMT10C TRUB1 TSHZ1 TSLIG3A TSLIG3B TSN TSNAX TSPAN3 TSR1 TTC33 TTF1 TTF2 TTK TTL TUBGCP3 TUSC1 TVP23B TWF1 TWSG1 TXLNA TXNRD1 TYMS TYW2 U2AF2 UBA2 UBE2G1 UBE2T UBE2V2 UBE2Z UBE3A UBE3C UBE4B UBL3 UBN1 UBTD2 UBTF UBXN2A UGCG UGDH UGP2 UHRF1 UMPS UNC13B UNG URB1 URB2 USP1 USP13 USP14 USP42 USP46 USP6NL USP7 UTP18 UTP20 UTP6 VASP VBP1 VCL VCP VDAC1 VIRMA VOPP1 VPS18 VTA1 WAPL WASHC2C WBP4 WDHD1 WDR33 WDR6 WDR75 WDR82 WRNIP1 WWC1 XRCC5 XRN2 YAP1 YME1L1 YTHDF1 YTHDF2 YWHAB YWHAG YWHAH YWHAQ YWHAZ YY1 ZBED1 ZBED4 ZBTB1 ZBTB14 ZBTB33 ZBTB6 ZC3H18 ZC3H4 ZCCHC24 ZDHHC7 ZFP1 ZFR ZFTA ZFYVE16 ZMPSTE24 ZNF12 ZNF146 ZNF148 ZNF217 ZNF281 ZNF367 ZNF484 ZNF503 ZNF551 ZNF608 ZNF614 ZNF639 ZNF664 ZNF704 ZNFX1 ZWILCH

Column: 41467_2023_43194_MOESM6_ESM.xlsx-C-basal_vs_arsenite_vs_sorbitol-geneID
Caption: features of our SG-proximal transcriptomes, including TE, transcript length, and m6A abundance (Supplementary Data **3C**)  Supplementary Data 3
Genes (1600): AAGAB AARS1 AASDHPPT ABCB7 ABCC4 ABCD3 ABCE1 ABCF3 ABHD17B ACADSB ACAP2 ACBD3 ACBD5 ACLY ACO1 ACO2 ACSL1 ACSL4 ACTB ACTN1 ACTR3 ADAR ADD1 ADGRA3 ADNP ADNP2 AFAP1 AFDN AFG3L2 AGFG1 AGPAT5 AHCTF1 AHCYL1 AHNAK AHNAK2 AIFM1 AIRIM AKAP1 AKAP10 AKAP11 AKAP12 AKAP13 AKIRIN1 AKR1B1 ALAS1 ALDH18A1 ALDH1B1 ALDH1L2 ALDH2 ALDH7A1 ALDH9A1 ALG10B ALKBH8 ALS2 AMBRA1 AMD1 AMOT AMOTL1 AMOTL2 AMPH ANK2 ANK3 ANKFY1 ANKRD13C ANKRD17 ANKRD27 ANKS1A ANXA2 ANXA6 AP1AR AP1B1 AP1G1 AP2B1 AP3D1 APEH API5 APLP2 APP APPBP2 AQR ARCN1 ARFGEF2 ARHGAP18 ARHGAP19 ARHGAP35 ARHGEF1 ARHGEF2 ARHGEF40 ARHGEF7 ARID1A ARID5B ARL1 ARL5A ARL5B ARL6IP1 ARL8B ARNT ARNT2 ARPC5 ARPIN ARPP19 ARRDC4 ASB13 ASH2L ASNSD1 ASXL1 ATAD1 ATAD2 ATF1 ATG2A ATL2 ATP1A1 ATP1B1 ATP2A2 ATP5F1B ATP6AP2 ATP6V1H ATRN ATXN7L3B AXIN1 AZIN1 B3GNT2 B4GAT1 BAG5 BAHD1 BAP1 BARD1 BAZ1B BAZ2A BBS2 BCAS3 BCOR BCORL1 BHLHE40 BLM BLOC1S6 BLTP2 BMI1 BMS1 BNIP2 BOP1 BPNT2 BRD1 BRD3 BRD7 BRD8 BRF1 BRIX1 BRPF1 BTBD3 BTF3L4 BUB1 BUB1B BUB3 BUD13 BZW1 C11orf58 C1orf198 C1orf52 C21orf91 C4orf46 C5orf15 C6orf89 C8orf33 C9orf40 CA2 CAB39 CABIN1 CACUL1 CAD CALCOCO2 CALD1 CALM1 CALM2 CALU CAMKK2 CAMSAP1 CAMSAP2 CAND1 CANX CAP1 CAPN1 CAPN2 CAPZA2 CARS1 CASD1 CASK CASKIN2 CASP3 CASP7 CAST CBX1 CBX3 CBX4 CBX8 CCAR2 CCDC47 CCDC6 CCNA2 CCNB1 CCSAP CCT6A CD109 CD164 CD46 CD99L2 CDC16 CDC23 CDC25A CDC42BPB CDC50A CDC6 CDCA4 CDCA7 CDH2 CDK1 CDK11B CDK5RAP2 CDKN2AIP CDV3 CEBPZ CEMIP2 CENPB CENPF CENPN CEP55 CERK CFL2 CHAF1A CHAF1B CHAMP1 CHD1 CHD1L CHD3 CHD4 CHD6 CHD7 CHD8 CHDH CHERP CHML CHMP7 CHSY1 CHUK CIT CKAP2 CKAP4 CKAP5 CLASP1 CLCN5 CLPB CLSPN CLTC CLUH CMTR1 CNBP CNDP2 CNIH1 CNN3 CNOT1 CNOT12 COASY COG3 COG4 COG6 COL1A1 COMMD2 COPA COPB1 COPB2 COPG1 COPG2 COQ8A CORO1C CPD CPE CPOX CPSF1 CPSF2 CPSF3 CPSF6 CPT1A CRISPLD1 CRKL CRNKL1 CSE1L CSGALNACT2 CSTF2 CSTF2T CSTF3 CTCF CTDSPL2 CTNNA1 CTNNB1 CTNNBL1 CTNND1 CTPS2 CTR9 CUL1 CUL2 CUL4A CUL5 CUL7 CYCS CYFIP1 CYLD CYRIB CYTH3 DAAM1 DARS2 DBF4 DBN1 DBR1 DCAF1 DCBLD1 DCK DCLRE1A DCLRE1B DCP2 DCTN1 DCTN2 DCUN1D4 DDB1 DDHD2 DDR2 DDX1 DDX10 DDX17 DDX18 DDX20 DDX21 DDX23 DDX24 DDX27 DDX3X DDX42 DDX46 DDX5 DDX50 DDX52 DDX54 DDX6 DENR DEPDC1 DEPDC1B DESI2 DGKE DHTKD1 DHX15 DHX30 DHX32 DHX33 DHX35 DHX38 DHX40 DHX57 DHX8 DHX9 DIAPH1 DIAPH3 DICER1 DIDO1 DIP2B DIP2C DIPK2A DIS3 DKC1 DLAT DLC1 DLGAP5 DLST DNAAF5 DNAJA1 DNAJA2 DNAJB9 DNAJC10 DNAJC11 DNAJC13 DNAJC3 DNAJC6 DNM2 DNMT1 DNMT3B DNTTIP2 DOCK1 DOCK11 DOCK7 DPP3 DPP8 DPY19L1 DROSHA DSG2 DSP DTL DUSP3 DVL2 DYNC1H1 DYRK1A DYRK2 E2F6 ECD ECPAS ECT2 EDC4 EDEM3 EEF2 EFNB2 EFTUD2 EGLN1 EHHADH EIF1AX EIF2S1 EIF3A EIF3B EIF3C EIF3CL EIF3D EIF4A3 EIF4G1 EIF5 ELAC2 ELMOD2 ELOA ELP1 ELP3 EMILIN3 ENOX2 EP400 EPB41L2 EPHA7 EPRS1 EPS15L1 EPS8 ERCC6 ERCC6L ERGIC2 ERLEC1 ESPL1 ESYT1 ETF1 ETNK1 ETV3 EXO1 EXOC1 EXOC2 EXOC3 EXOC4 EXOC7 EXOC8 EZR FAF2 FAM107B FAM168B FAM171A1 FAM20B FAM217B FAM3C FAM76B FAM91A1 FANCG FANCI FAR1 FARSA FASN FASTKD2 FASTKD5 FAT1 FBN2 FBXL3 FBXO11 FBXO21 FBXO28 FBXO33 FBXO34 FBXO45 FBXO5 FBXW11 FEM1B FEN1 FERMT2 FGFR1OP2 FH FHIP2A FHOD1 FIG4 FIGNL1 FKBP14 FKBP9 FLII FLNA FLNB FLNC FMNL2 FNBP1 FNTA FOCAD FOXJ3 FOXO3 FREM2 FRMD6 FRS2 FTO FTSJ3 FUBP1 FUBP3 FXR2 FZD6 G3BP1 G3BP2 G6PD GALK1 GALNT1 GALNT11 GALNT2 GAN GAPVD1 GARS1 GART GAS1 GBF1 GCLC GCN1 GDE1 GDI2 GEMIN4 GEMIN5 GID8 GIGYF2 GINS1 GLDC GLE1 GLG1 GLO1 GLOD4 GLYR1 GNA13 GNAI1 GNL2 GNL3 GNL3L GNPAT GOLT1B GON4L GOT1 GPAM GPAT3 GPAT4 GPATCH8 GPBP1 GPC6 GPD2 GPKOW GPRASP2 GPRIN1 GPS1 GRB10 GRB2 GRSF1 GSPT1 GSS GTF2A1 GTF2E1 GTF2F1 GTF2H1 GTF2I GTF3C1 GTF3C3 GTF3C4 GTF3C5 GTPBP10 GTPBP4 GUCY1B1 H1-0 H3-3B HACD3 HADHA HADHB HARS1 HAUS6 HBS1L HDAC1 HDGFL2 HDLBP HEATR6 HECTD3 HELLS HELZ2 HERC1 HERC2 HERC3 HEY1 HIF1A HIP1 HIPK3 HIVEP2 HJURP HK1 HK2 HLTF HMG20A HMGB1 HMGCR HMGCS1 HMGXB4 HNRNPC HNRNPDL HNRNPF HNRNPH2 HNRNPM HNRNPU HOXD13 HPS6 HS2ST1 HS6ST2 HSP90AA1 HSP90B1 HSPA13 HSPA14 HSPA4 HSPA5 HSPA8 HSPA9 HTATSF1 HTT HUWE1 IARS1 IARS2 ICE1 ICE2 ID4 IDH1 IDI1 IFIT5 IFNAR1 IFNGR1 IFT140 IFT172 IGF2R IK ILF3 IMMT INCENP INSIG1 INTS1 INTS10 INTS14 IPO5 IPO7 IPO8 IPO9 IQGAP1 IQGAP2 IQGAP3 IRF2BP2 IRS4 IST1 ITGA4 ITGB1 ITSN1 IVNS1ABP IWS1 JADE1 JAK1 JARID2 JCAD JUN JUP KANK1 KANK2 KAT14 KAT6A KBTBD6 KBTBD7 KBTBD8 KCTD12 KCTD20 KCTD3 KDM1A KDM3B KDM4A KDM4B KDM5A KDM5B KDM5C KHDRBS1 KIAA0232 KIDINS220 KIF11 KIF14 KIF1A KIF20B KIF22 KIF23 KIF2C KIF4A KIF5B KIFAP3 KIFBP KLF10 KLF9 KLHL11 KLHL12 KLHL15 KLHL9 KNOP1 KPNA1 KPNA2 KPNA3 KPNA4 KPNB1 KTI12 LAMB1 LAMC1 LARP4 LARP4B LARP6 LARS1 LARS2 LAS1L LATS1 LBR LDHA LEMD3 LEO1 LEPROT LEPROTL1 LIG1 LIG3 LIMA1 LIN28B LIN7C LIPA LLGL1 LMAN1 LMNA LMNB1 LMNB2 LMO4 LMO7 LMTK2 LOC102724159 LONP1 LONRF1 LPGAT1 LRBA LRPPRC LRRC58 LRRC59 LRRFIP1 LRWD1 LSM11 LTBP1 LTN1 LTV1 LYSMD3 MACF1 MAD2L1 MADD MAGED1 MAGEF1 MAGI1 MAML1 MAP1A MAP1B MAP2K1 MAP2K4 MAP3K2 MAP4 MAP4K4 MAP7D1 MAP7D3 MAPK14 MAPK6 MAPK8 MAPRE1 MARCHF5 MARCKS MARK3 MARS1 MAT2A MBTPS1 MCFD2 MCL1 MCM10 MCM2 MCM3 MCM3AP MCM4 MCM5 MCM6 MCM7 MCMBP MDN1 MED12 MED13 MED23 MED24 MEF2A MELK MESD METTL16 MFAP1 MFAP3 MFHAS1 MFN1 MFSD1 MGAT5 MIB1 MICU1 MIER1 MIER3 MIMS1 MINPP1 MIS12 MKI67 MMUT MORC2 MORC3 MORC4 MORF4L1 MORF4L2 MOSPD1 MOV10 MPDZ MPP1 MPP7 MRPL3 MRPS23 MRPS35 MSH2 MSH6 MSL1 MSN MTA2 MTDH MTF2 MTFR1 MTHFD1 MTHFD1L MTHFD2 MTMR1 MTMR4 MTNAP1 MTOR MTR MTX3 MYBBP1A MYH10 MYH14 MYH9 MYO10 MYO18A MYO1B MYO1C MYO1D MYO1E MYO6 MYSM1 N4BP2 NAA15 NAA50 NANP NAP1L3 NARS1 NAT10 NBAS NBN NBR1 NCAPD2 NCAPD3 NCAPG NCAPG2 NCAPH NCBP1 NCBP2 NCDN NCKAP1 NCOA2 NCOA3 NCOA4 NCOR1 NDC1 NDFIP1 NDFIP2 NDUFS2 NEDD4 NEK9 NELFA NET1 NF1 NF2 NFKB1 NFKB2 NFKBIA NFRKB NFX1 NFYA NHLRC2 NIFK NIP7 NIPSNAP2 NKRF NMT1 NMT2 NNT NOC2L NOL10 NOL11 NOLC1 NONO NOP58 NOTCH2 NPEPPS NRAS NRBF2 NRDC NRIP1 NRIP3 NSD1 NSD2 NSUN2 NUCLEOLIN NUDT21 NUDT4 NUFIP2 NUP107 NUP133 NUP155 NUP160 NUP188 NUP205 NUP43 NUP50 NUP93 NUS1 NYNRIN OBSL1 OCRL OGA OGDH OPA1 OPTN ORC1 ORC6 OSBP OSBPL11 OTUD1 OTUD4 OTULINL OXCT1 PACSIN2 PAF1 PAFAH1B1 PAFAH1B2 PAIP1 PAK1 PAM PANK3 PANX1 PAPSS1 PAPSS2 PARD3 PARP1 PARP2 PATJ PAXBP1 PBK PCCB PCGF5 PCGF6 PCK2 PCMT1 PCNA PDCD11 PDCD4 PDCD6IP PDCL PDE12 PDE4DIP PDHX PDIA3 PDIA4 PDIA6 PDP1 PDS5A PDZD8 PELP1 PES1 PEX5 PFAS PFKFB3 PFKL PFKM PFKP PGK1 PGM3 PHAX PHF10 PHF20 PHF23 PHF8 PHGDH PHLPP1 PHTF2 PI4KA PIGA PIGK PIK3R1 PIK3R4 PITRM1 PITX2 PJA1 PJA2 PKM PLCB3 PLCG1 PLEKHB2 PLK1 PLS3 PMAIP1 PMPCA PNMA1 PNMA8A PNPT1 POFUT1 POGK POLA1 POLD1 POLE POLG POLR1A POLR1B POLR1F POLR2A POLR2B POLR3A POLR3B POLRMT POP1 PPA1 PPFIA1 PPFIBP1 PPIL4 PPIP5K2 PPM1E PPM1G PPP1R12A PPP1R15B PPP1R26 PPP2R1A PPP2R5D PPP4R3A PPP4R3B PPP5C PPP6C PPP6R3 PPTC7 PRC1 PRCP PRDX3 PRELID3B PREP PRKACB PRKAR1A PRKDC PRMT5 PRMT6 PRMT9 PRNP PRPF19 PRPF4 PRPF40A PRPF6 PRPS1 PRR14L PRXL2A PSAP PSAT1 PSMA4 PSMA5 PSMC1 PSMC2 PSMD12 PSMD2 PSMD3 PSPC1 PTER PTGFRN PTK2 PTP4A1 PTP4A2 PTPA PTPN1 PTPN13 PUM1 PUM2 PWP1 PYGB PYGL QKI RAB11FIP1 RAB11FIP2 RAB11FIP4 RAB14 RAB18 RAB23 RAB3GAP1 RAB3GAP2 RABEP1 RABGAP1 RACGAP1 RANBP2 RANBP6 RAP2A RAP2B RAVER1 RB1 RBBP4 RBBP7 RBBP8 RBM10 RBM12 RBM17 RBM18 RBM19 RBM42 RBMX RBMXL1 RC3H2 RCAN1 RCBTB1 RCHY1 RCN1 RCN2 RDH10 REEP3 REEP5 RELCH REST RFC1 RFK RFLNB RHOB RLF RLIG1 RMND5A RND3 RNF11 RNF19B RNF2 RNF20 RNF213 RNF40 RNF6 RO60 RPA1 RPL7L1 RPS6KB1 RRM2 RRM2B RRN3 RRP12 RRP15 RRP1B RTF1 SACS SAFB SALL2 SAMHD1 SAP30L SAR1A SAR1B SARS1 SART3 SASH1 SBDS SC5D SCAF1 SCAF4 SCAF8 SCARB2 SCML2 SCO1 SCRN1 SCYL1 SCYL2 SDC2 SDE2 SDHA SEC14L1 SEC16A SEC23A SEC23B SEC23IP SEC24A SEC24B SEC24C SEC62 SEH1L SEL1L SENP5 SEPHS1 SEPHS2 SEPTIN2 SEPTIN8 SEPTIN9 SERP1 SETD7 SETDB1 SETX SF3A1 SF3A3 SF3B1 SF3B2 SF3B3 SFPQ SFXN1 SGTB SH3GLB1 SHCBP1 SHMT2 SHROOM3 SIN3A SIRT1 SKIC3 SKP2 SLBP SLC25A13 SLC25A24 SLC25A32 SLC30A1 SLC33A1 SLC39A14 SLC4A1AP SLC4A2 SLC71A1 SLF2 SLIT2 SMAD5 SMARCA1 SMARCA2 SMARCA4 SMARCA5 SMARCC1 SMARCC2 SMARCE1 SMC1A SMC2 SMC3 SMCR8 SMG6 SMG8 SMIM13 SMIM15 SMU1 SNAI2 SND1 SNRNP200 SNW1 SNX18 SNX4 SNX9 SON SOX4 SPAG5 SPAG9 SPART SPAST SPCS3 SPECC1 SPG11 SPOPL SPRTN SPTAN1 SPTBN1 SPTBN2 SPTY2D1 SQLE SREK1IP1 SRP54 SRP68 SRP72 SRRM1 SRSF3 SRSF6 SRSF7 SSR3 SSRP1 STAG2 STARD7 STAT3 STAT5B STK26 STRIP1 STX3 SUCLA2 SUCO SUMO2 SUMO3 SUN1 SUPT16H SUPT5H SUPT6H SUV39H2 SUZ12 SWAP70 SYNE1 TAB1 TACC3 TACO1 TAF1 TAF11 TAF13 TAF5L TAF7 TANC1 TANGO6 TAOK1 TARS1 TARS2 TASOR2 TBC1D1 TBC1D12 TBC1D14 TBC1D2B TBC1D4 TBCD TBL3 TCAF1 TCOF1 TDG TENT4B TFAM TFDP1 TFRC TGFBR1 TGS1 THAP12 THOC5 THRAP3 THUMPD1 TIA1 TIAM1 TIMELESS TIMM17A TIMP3 TIPRL TJP2 TLE1 TLN1 TLN2 TLNRD1 TM9SF2 TM9SF3 TMCO1 TMED2 TMED7 TMEM106B TMEM237 TMEM263 TMEM33 TMPO TMX4 TNIK TNIP1 TNKS2 TNPO1 TNPO3 TNRC18 TNS3 TOM1 TOMM20 TOMM70 TOP1 TOP2A TOPBP1 TOR1AIP1 TOR1AIP2 TOX4 TP53BP1 TP53BP2 TPM4 TPX2 TRAP1 TRAPPC11 TRIB1 TRIM24 TRIM25 TRIM28 TRIM32 TRIM4 TRIM65 TRIP10 TRIP12 TRMT10C TRMT1L TRPC4AP TRRAP TRUB1 TSC22D3 TSHZ1 TSN TSNAX TSPAN3 TSPAN6 TSPYL2 TSR1 TTC21B TTF2 TTL TTLL12 TUBA1A TUBA1B TUBGCP2 TUBGCP3 TVP23B TWF1 TXLNA TXNIP U2AF2 U2SURP UAP1 UBA1 UBA2 UBAP2L UBE2G1 UBE2K UBE2O UBE2T UBE2V2 UBE2W UBE3A UBE3C UBE4A UBE4B UBL3 UBL4A UBR1 UBR4 UBR5 UBTF UFL1 UFM1 UHMK1 UHRF1 UNC119B UNC13B UNC45A UPF1 URB1 URB2 URI1 USP1 USP10 USP11 USP14 USP16 USP19 USP22 USP24 USP33 USP38 USP42 USP46 USP5 USP54 USP7 USP9X USPL1 UTP15 UTP20 UTP6 UTRN VAPA VASP VBP1 VCL VCP VIPAS39 VIRMA VKORC1L1 VMA21 VMP1 VPS18 VPS26A VPS33B VPS35 VPS35L VPS36 VPS39 VPS41 VPS4B VPS51 VPS53 VTA1 VWA8 WAPL WARS1 WASHC2C WBP11 WBP1L WDHD1 WDR11 WDR3 WDR33 WDR35 WDR36 WDR43 WDR44 WDR45B WDR6 WDR82 WEE1 WLS WNK1 WRNIP1 WSB1 WTAP WWC1 WWP1 WWP2 XAB2 XIAP XPNPEP1 XPO5 XPO7 XRCC1 XRCC5 XRN2 YAP1 YARS1 YIPF6 YLPM1 YME1L1 YOD1 YTHDF1 YTHDF2 YTHDF3 YWHAG YWHAH YWHAQ YWHAZ YY1 ZBED1 ZBED4 ZBTB14 ZBTB18 ZBTB33 ZBTB34 ZBTB35 ZBTB44 ZC3H12C ZC3H13 ZC3H18 ZC3H4 ZC3H7A ZC3H8 ZCCHC12 ZCCHC24 ZDHHC6 ZFAND5 ZFHX4 ZFX ZFYVE26 ZHX1 ZHX2 ZIC5 ZMYM3 ZMYND8 ZNF12 ZNF146 ZNF217 ZNF24 ZNF260 ZNF268 ZNF318 ZNF430 ZNF45 ZNF460 ZNF503 ZNF512 ZNF516 ZNF518A ZNF614 ZNF622 ZNF639 ZNF644 ZNF664 ZNF678 ZNF687 ZNF714 ZNF740 ZNF765 ZNF770 ZNF777 ZNF845 ZW10 ZWILCH ZZEF1 ZZZ3

Column: 41467_2023_43194_MOESM6_ESM.xlsx-D-T0_T1_T3-geneID
Caption: features of our SG-proximal transcriptomes, including TE, transcript length, and m6A abundance (Supplementary Data **3C**)  Supplementary Data 3
Genes (944): AAGAB AARS1 ABCB10 ABCE1 ABLIM1 ACBD5 ACLY ACOX1 ACSL4 ACTR2 ACTR3 ADAM9 ADAR ADGRA3 ADIPOR2 ADNP AFDN AFG2A AFG3L2 AHCTF1 AIFM1 AKAP1 AKAP10 AKAP11 AKAP12 ALDH18A1 ALDH1B1 ALDH3A2 ALKBH8 ALS2 AMOTL1 AMOTL2 ANAPC1 ANKFY1 ANKRD27 ANKRD28 ANKRD40 ANP32E ANXA6 AP1AR AP1G1 API5 APLP2 APP ARCN1 ARF6 ARFGEF2 ARHGAP12 ARHGAP19 ARHGAP35 ARID4A ARID4B ARID5B ARL6IP1 ARPIN ARRDC4 ASB13 ASCC3 ATAD1 ATAD2 ATP13A3 ATP1A1 ATP1B1 ATP2B1 ATP6AP2 ATP6V1C1 ATR ATRN ATXN7L3B AXIN1 AZIN1 B4GALT6 B4GAT1 BAP1 BARD1 BAZ1A BAZ1B BCLAF1 BCOR BHLHE40 BLM BLTP2 BMS1 BNIP2 BPNT2 BRCA1 BRD3 BRD7 BRD8 BRF1 BRIP1 BTBD1 BUB1 BUB1B C1orf198 C8orf33 CABLES1 CACNA2D1 CALD1 CALU CAMSAP1 CAMSAP2 CAND1 CANX CAPN2 CASK CASP3 CASP7 CBX1 CCAR1 CCDC117 CCDC47 CCDC82 CCNT1 CCNT2 CCP110 CCSAP CCT4 CCT6A CD109 CD2AP CD99L2 CDC23 CDC42BPB CDC5L CDC7 CDH2 CDK17 CDON CDV3 CEBPZ CENPB CEP162 CERK CHAF1A CHD3 CHD4 CHD8 CHDH CHMP7 CHUK CKAP2 CKAP4 CKAP5 CLPX CLSPN CLTC CNOT1 COG2 COG3 COPB1 COPB2 COQ8A CORO1C CPD CPE CPNE8 CPOX CPSF2 CRISPLD1 CRNKL1 CSTF3 CTCF CTNNA1 CTNNB1 CTR9 CUL1 CUL2 CUL3 CUL4A CWC22 CYFIP1 CYTH3 DAAM1 DBR1 DCAF7 DCBLD1 DCP2 DCTN1 DDB1 DDR2 DDX1 DDX10 DDX18 DDX20 DDX21 DDX23 DDX42 DDX46 DDX5 DDX54 DDX6 DEPDC1 DEPDC1B DESI2 DHTKD1 DHX29 DHX32 DHX33 DHX35 DHX36 DHX40 DHX8 DHX9 DIAPH1 DIAPH3 DICER1 DIP2B DIS3 DKC1 DLAT DLC1 DLG1 DNA2 DNAJA1 DNAJC13 DNAJC3 DNMT1 DNTTIP2 DOCK1 DPY19L1 DSG2 DST DSTYK DUSP3 DYNC1H1 E2F6 ECD ECPAS ECT2 EDEM3 EFNB2 EFTUD2 EGLN1 EIF1AX EIF3A EIF3B EIF4A3 EIF4G1 EIF5B ELAC2 ELF1 ELK3 ELMOD2 ELOA ELP1 EMILIN3 EML1 ENOX2 ENPP1 ENTPD7 EPB41L2 EPHA7 EPRS1 ERCC6 ERCC6L ESCO2 ESYT1 ETF1 ETV3 EXOC1 EXOC5 EXOC6 EZR FAF2 FAM107B FAM135A FAM168B FAM171A1 FAM217B FAM3C FAM91A1 FANCM FAR1 FBN2 FBXO21 FBXO28 FBXO3 FBXO34 FBXO38 FBXO45 FBXW11 FCHO2 FEM1B FEN1 FH FHIP2A FIGNL1 FKBP9 FLNB FNBP1L FNDC3A FOXO3 FRMD6 FUBP1 FUBP3 FXR2 FZD8 G3BP1 G3BP2 GALNT1 GALNT11 GALNT2 GAPVD1 GAS1 GCLC GEMIN4 GEMIN5 GFM1 GFPT1 GID8 GLG1 GLOD4 GLYR1 GNAI1 GOPC GPAM GPAT3 GPBP1 GPD2 GPRASP2 GPRIN1 GRB10 GRB2 GRSF1 GSPT1 GTF2A1 GTF3C1 GTF3C4 GTPBP4 GXYLT1 H1-0 HBS1L HDGFL3 HEATR1 HECTD1 HELLS HIF1A HK2 HMG20A HMGCR HMGCS1 HNRNPF HNRNPH2 HNRNPK HNRNPM HNRNPU HOOK1 HOXA13 HOXD13 HPS6 HS6ST2 HSP90AA1 HSP90AB1 HSP90B1 HSPA4 HSPA9 HSPD1 HTATSF1 HUWE1 HYCC1 IARS2 ICE1 ID4 IDE IDI1 IGF2R IGSF3 IK ILF3 INSIG1 INTS14 INTS7 IPO11 IPO5 IPO7 IPO8 IQGAP1 IQGAP2 IREB2 IRF2BP2 IST1 ITGB1 ITPR2 IWS1 JADE1 JAK1 JUN KAT14 KBTBD6 KCTD12 KCTD2 KCTD20 KCTD3 KDM3B KDM4A KDM5A KDM5B KHDRBS1 KIDINS220 KIF11 KIF14 KIF21A KIF23 KIF2A KIF3B KIF4A KIF5B KIFAP3 KIN KLF9 KLHL11 KLHL12 KLHL2 KLHL9 KNOP1 KPNA1 KPNA4 KPNB1 LAMB1 LAMC1 LARP4B LARP6 LARS2 LAS1L LBR LEMD3 LEO1 LIG3 LIN9 LMNB1 LMNB2 LNPEP LONRF1 LPGAT1 LRPPRC LRRC58 LSG1 LSM11 LTBP1 LTN1 LTV1 MACF1 MAGED1 MAGEF1 MAML1 MAP2K1 MAP2K4 MAP4K4 MAP9 MAPK14 MAPK6 MAPRE1 MARCHF6 MARCKS MASTL MCFD2 MCL1 MCM10 MCM2 MCM3 MCM3AP MCM4 MCM6 MCM7 MDN1 MECOM MESD METAP2 METTL16 MFHAS1 MFN1 MFSD1 MGA MGAT5 MIA3 MIER1 MIER3 MIOS MLEC MORC3 MPHOSPH10 MSH2 MSH6 MSL1 MSN MTDH MTF2 MTHFD2 MTM1 MTMR1 MTMR4 MTR MTREX MYH10 MYH9 MYO1B MYO1D N4BP2 NAA15 NAB1 NAP1L2 NBAS NBN NBR1 NCAPD2 NCAPG NCAPG2 NCAPH NCOA2 NCOA5 NEK7 NEK9 NET1 NF2 NFKB1 NFYA NIN NKRF NMT1 NOL11 NOL9 NOLC1 NOTCH2 NPEPPS NRAS NSD1 NSD2 NSUN2 NUCKS1 NUCLEOLIN NUDCD3 NUP107 NUP133 NUP155 NUP160 NUP205 NUP50 OBI1 OGA OGDH OPA1 OSBP OTULINL OXCT1 PACSIN2 PAFAH1B1 PAIP1 PAK2 PALLD PAM PANK1 PANX1 PAPOLG PAPSS1 PARD3 PARG PARP1 PBRM1 PCDH7 PCF11 PCYT1A PDCD11 PDCD4 PDCL PDE4DIP PDHX PDIA3 PDIA4 PDS5A PDS5B PDZD8 PES1 PFKFB3 PHAX PHF10 PHF14 PHF20 PHF20L1 PHF23 PHF6 PHF8 PIK3R4 PIKFYVE PITRM1 PITX2 PJA1 PJA2 PKN2 PLA2G4A PLEKHA8 PLEKHB2 PLS3 PM20D2 PMPCA PNMA1 POFUT1 POLR1A POLR1B POLR1F POLR2B POLR3A POLR3B POP1 PPFIA1 PPIG PPIL4 PPIP5K2 PPM1B PPM1G PPP1R12A PPP1R26 PPP2R5A PPP4R3A PPP6R3 PPTC7 PRKAR1A PRKDC PRP4K PSAP PSAT1 PSMC6 PSMD1 PSMD2 PSPC1 PTBP2 PTGFRN PTP4A2 PTPN11 PTPN13 PUM2 QKI RAB11FIP4 RAB12 RAB14 RAB22A RAB3GAP1 RAB3GAP2 RABEP1 RAD21 RADX RALBP1 RALGAPB RANBP2 RAP1GDS1 RAP2B RASSF3 RB1 RBBP4 RBBP8 RBM12 RBM17 RBMX RCAN1 RCBTB1 RCN1 RCN2 RDH10 RECQL REST RFC1 RFLNB RHOB RLF RMI1 RMND5A RNF145 RNF168 RNF19B RNF2 RNF20 RNF216 RNF40 RNGTT RO60 ROCK1 ROCK2 RPA1 RPRD1B RPS6KA3 RPS6KC1 RRP1B RSF1 RTF1 SACM1L SAFB SAMHD1 SAMTOR SAP30L SART3 SBNO1 SCAF11 SCRN1 SCYL2 SDE2 SDHA SEC23A SEC23B SEC23IP SEC24A SEC62 SEL1L SELENOI SEPHS1 SEPTIN11 SEPTIN8 SESN3 SETD7 SETX SF3B1 SF3B2 SF3B3 SFPQ SFRP1 SFT2D2 SGPL1 SHCBP1 SHLD2 SHPRH SIN3A SIRT1 SLBP SLC25A24 SLC39A14 SLC4A1AP SLC5A3 SLC6A15 SLC9A6 SLF2 SLIT2 SLK SLU7 SMARCA1 SMARCA5 SMARCAD1 SMC1A SMC2 SMC3 SMCHD1 SMG8 SNIP1 SNRNP200 SNW1 SNX18 SNX4 SNX9 SOX4 SPAG5 SPART SPAST SPTAN1 SPTBN1 SQLE SRBD1 SRP68 SSX2IP STAG1 STAG2 STARD13 STARD7 STAT3 STAT5B STK38L STRN3 STX3 STXBP3 SUCLA2 SUMO3 SUPT16H SUPT6H SUPV3L1 SUZ12 SYNCRIP SYNE1 SYNJ2BP TACO1 TAF5L TANC1 TARDBP TARS1 TARS2 TASOR2 TAX1BP1 TBC1D12 TBC1D14 TBC1D15 TBC1D2B TBC1D4 TBK1 TBL1XR1 TCAF1 TCOF1 TCP1 TDG TENT4B TFAM TFRC TGFBR1 THADA THAP12 THOC2 THRAP3 TIAM1 TIGD2 TIMELESS TJP2 TLE1 TLN1 TLNRD1 TM9SF2 TM9SF3 TMPO TNIP1 TNKS2 TNPO1 TOMM20 TOMM70 TOP1 TOP2A TOP2B TOPBP1 TP53BP1 TP53BP2 TPP2 TRIM24 TRIM25 TRIM65 TRIP10 TRIP12 TRMT1L TRUB1 TSC22D3 TSHZ1 TSNAX TSPAN3 TSR1 TTC3 TTC33 TTF1 TUBGCP3 TXLNA TXNRD1 U2SURP UACA UBA2 UBA6 UBE2G1 UBE2O UBE3A UBE3C UBL4A UBR1 UBR2 UBTF UGGT1 UHRF1 UNC119B UNC13B UPF2 URB1 USO1 USP1 USP10 USP13 USP14 USP15 USP22 USP24 USP33 USP47 USP7 USP9X USPL1 UTP14C UTP15 UTP20 UTP6 VCAN VCL VCP VIRMA VPS26A VPS39 VPS4B VPS50 WAPL WASHC2C WBP1L WDHD1 WDR19 WDR3 WDR33 WDR36 WDR44 WDR75 WDR82 WEE1 WLS WRNIP1 WTAP WWC1 XRCC5 YAP1 YARS1 YME1L1 YTHDC1 YTHDC2 YTHDF3 YY1 ZBED1 ZBTB10 ZBTB11 ZBTB33 ZC3H13 ZC3H4 ZC3H7A ZCCHC12 ZCCHC24 ZFP37 ZFR ZFX ZMPSTE24 ZMYM4 ZMYND11 ZNF107 ZNF146 ZNF189 ZNF217 ZNF254 ZNF33A ZNF45 ZNF503 ZNF516 ZNF518A ZNF518B ZNF614 ZNF622 ZNF638 ZNF639 ZNF644 ZNF664 ZNF740 ZNF845 ZZZ3
